Gene lists read by software from the paper's tables and supplementary files (Rummagene). Names were converted to human gene symbols, whatever the organism studied; row order is not kept.

Genes (10): ICAM1, CXCL10, TNF, IL2, IFNG, IL4, IL1B, CXCL8, IL6, IL10
Column: fphar-13-875700.nxml--Target
Caption: three potential compounds, and a total of 18 pairs of docking results were obtained (**Table 4**)  Information of molecular dockingCXCL10CXCL8ICAM1HRG185HRG65IFNGIL10IL1BIL2IL4IL6TNF

Paper: PMC9086680
